Paper: PMC10910239
Gene lists read by software from the paper's tables and supplementary files (Rummagene). Names were converted to human gene symbols, whatever the organism studied; row order is not kept.

Column: mmc1.xlsx-Table_S1-Table_S1_TGFβ_signaling_pathway-related_genes
Genes (65): UBE2D3 NCOR2 SLC20A1 FKBP1A MAP2K1 SMURF1 HIPK2 ARID4B BMPR1A TGFBR2 ID1 TGFB1 SMAD6 WWTR1 SMURF2 TRIM33 TGFBR1 ACVR1 CDKN1C CREBBP LEFTY2 TGFB2 SERPINE1 KLF10 FURIN SPTBN1 TAB1 SMAD3 ID3 IFNGR2 XIAP PPP1CA FNTA SMAD1 PPP1R15A BMP2 ENG EP300 LTBP2 MAP3K7 MAPK3 ZFYVE9 RAB31 SMAD7 PMEPA1 CDK9 SMAD4 NOG SKI TGIF1 HDAC1 THBS1 SMAD2 TGFB3 APC SKIL BMPR2 PPM1A CDH1 ID2 JUNB TJP1 BCAR3 CTNNB1 RHOA

Column: mmc1.xlsx-Table_S3-Table_S3_List_of_DETRGs_between_NDFU_and_DFU_groups
Genes (34): RHOA BMP2 THBS1 MAPK3 ID1 FURIN SMAD7 SLC20A1 TJP1 WWTR1 PPP1R15A TGFBR1 UBE2D3 ENG HIPK2 TMED7 KLF10 ACVR1 FNTA SMAD6 ID3 HDAC1 PPP1CA IFNGR2 SERPINE1 SKIL TGFB2 TGFB1 JUNB FKBP1A PMEPA1 CDH1 CDKN1C RAB31
